Paper: PMC10104195
Source: Rummagene, which extracts columns of genes from supplementary tables. Genes are given as human symbols even where the study used another organism, and not in the table's order.

Column: nihpp-2304.01799v1.nxml--Nr
Caption: Code metadataC1C2C3C4C5C6C7C8C9
Genes (7): C9, C7, C4A, C6, C2, C3, C5
